Paper: PMC6419098 (part 3 of 4)
Source: Rummagene, which extracts columns of genes from supplementary tables. Genes are given as human symbols even where the study used another organism, and not in the table's order.

Column: NIHMS1518957-supplement-3.xls-Reg_genes_RibOccupancy_4hours-Unnamed_6
Caption: enriched for genes involved in cytokine activity, inflammation, and angiogenesis (Figures 2B and 2C; **Table S2**)
Genes (1988): SGTA, EIF3I, CD151, CADM3, TNFRSF6B, ODC1, RPS3, RPS8, APRT, DDX21, NIP7, PSMD8, ACOT7, MRPS7, AMOTL1, TPI1, ISOC2, RPN1, MARK2, TFDP1, COX7A2L, SRRD, HSPB1, ANXA7, HNRNPAB, GTF3A, LRPAP1, TRIM47, EIF5A, FDFT1, NUDCD3, ALDH1B1, SKIC3, POLR2I, RPL14, NEDD8-MDP1, SAA2, HSPA8, DUSP1, RUVBL2, CNOT8, CAPN1, OSMR, DYNLL1, CASP4, MSLN, GLRX, KIF5B, C1QBP, GNPNAT1, TFB2M, WDR6, AKIRIN1, HK1, JMJD6, ACTR1A, SCAP, SETD7, HAX1, CHURC1, ADSS2, DERL1, LAMTOR5, CLTB, CCDC47, LGALS1, MAP2K1, PPP1CC, LASP1, DNAJC3, DUSP3, GEMIN4, PGAM1, DBI, PSMD7, OCIAD2, C1R, UQCRC2, NDUFS7, RPL28, GHITM, HERPUD1, CALR, TMBIM6, GABPB1, SIVA1, PTOV1, KRT14, RTN4, HIGD1A, SH3BGRL3, COPG1, PELO, TIMELESS, SAR1A, SNU13, PABPC1, MRPL20, FBL, MOK, PRXL2C, RPS20, TPM3, CDC42SE1, RPS16, FUBP1, SRP68, TIMMDC1, GNAS, MTCH2, HARS1, PTGFRN, S100P, LYPLA2, CAMSAP2, FDPS, CASP7, KRT7, CSNK1A1, BAX, SIGMAR1, ATP5F1B, CSTA, HTRA1, LAMP2, VKORC1, AUP1, ATXN10, CSNK1E, SOD1, SFXN1, ELF1, PRMT5, YWHAQ, COMMD3-BMI1, PCBP1, CSNK2A2, TCOF1, PROCR, UFM1, PLXNA2, DNAJA3, NME1, STMN3, SRC, WTAP, ERH, UBE2D3, PPA1, TBCB, UBC, RALB, RAMAC, NET1, UQCC2, ENSA, GFM1, GUK1, SLC25A32, MARVELD1, EIF1AX, TGFA, PCNP, PFN2, FASTKD4, NDUFS3, TIAL1, TOMM20, ROMO1, ARF4, EGR1, HNRNPH1, TMEM109, NIBAN2, PSMB4, CSTB, CA12, CAVIN1, TMEM33, EIF3G, DNM2, EIF1, PARP1, FMC1-LUC7L2, NHP2, ELAVL1, LMNA, RCC2, ATAD1, NAPA, RER1, AURKAIP1, SLC20A1, DHX36, TAX1BP3, ARFGAP3, SYAP1, VPS28, PTMS, FAM162A, KRTCAP2, FAM32A, MYO1C, REEP5, TIGAR, PSMB1, COA4, EIF4EBP2, UBE3C, NCKAP1, TMED7-TICAM2, QRICH1, CREG1, TGOLN2, SEC11A, MAPK1, JUNB, FASTKD2, RPS27, HMGCS1, DARS1, TUBA1B, WSB1, MTA2, RHOC, IMPA1, COX7C, MGAT1, LDHB, ACTR2, AP2A1, ARPC1B, CXCL1, PON2, MIF, PNP, NDUFB8, VDAC3, RPL21, UBE2D2, MPDU1, SLC7A5, ORMDL1, MRPL17, RPS12, HSPE1-MOB4, ATP2A2, PITPNB, CD68, NOSIP, SH3GLB1, CDCA4, PPP3CA, AHCY, PGM1, RPL30, TPM4, RPL7A, RGS19, SSR3, SDF2L1, NPM1, PRKAR1A, STMN1, PDIA3, HSP90AB1, PSMA3, LTV1, SCO2, GNAI3, SF3A1, SLC1A5, NAA50, LDLR, DUSP14, TGM2, LAPTM4A, SHMT2, UQCRH, SET, CCL20, ATP5F1C, CHCHD2, MLST8, RPL39, TMED5, AATF, PSMA5, TRAM1, TSPAN4, RPL15, ATAD2, CTSB, MRPL51, SLC25A46, THUMPD3, AK1, PABPN1, RRM2B, GYS1, SLC22A5, CRTAP, STT3B, CCND1, UCK2, LACTB2, FUCA2, KCNN4, ELOVL5, TMED9, MRPL11, ASB6, ACTG1, PSMC3, MRPS26, MRPS18C, MLF2, COX6B1, KPNB1, ASAP2, PHB2, EXOC5, HNRNPM, UQCR10, MPG, RPL34, RALY, PARK7, SCD, SRSF1, TMEM97, PSME3, MPRIP, ABCE1, RNASEK, ME2, CLNS1A, RAB12, DCTN2, NUCB1, EBP, DNAJB6, HNRNPDL, CLINT1, CCT7, RPS28, CARM1, ATP6V0D1, S100A16, MRPS15, CCT2, RPL36A-HNRNPH2, IL13RA2, TSPO, MRPS21, OTUB1, POLDIP2, SLC43A3, EIF3D, COMMD4, TAF15, GPI, TXNDC9, HINT1, TM9SF1, MICOS13, RANBP3, NDFIP1, QSOX1, LRR1, RRAGA, SQLE, FTL, ADM, UBL7, HACD3, MRPL12, PALLD, SSR4, KATNB1, PIEZO1, BFAR, TNIP1, RAB5B, MDH2, PLOD3, SCAND1, AKR1B1, PUDP, YBX3, TGFBI, MAP4K4, BSG, SMS, GPX8, LETM1, HSPA5, ETF1, VDAC2, PLIN3, PPT1, YWHAG, SLC2A1, PDIA5, SNRPF, POFUT4, RPL17-C18orf32, TCP1, ANGPTL4, CNPY2, CDC42, UBXN4, RAB11A, RAB34, TGIF2-RAB5IF, HNRNPK, SRP14, ARL14EP, TMSB10, TFE3, NOP56, PYGL, IL1RAP, H2BC9, THOC7, NAA38, NAT10, MTCH1, PSMA4, ESRP1, VCL, KPNA2, OLA1, BUD31, RAB11B, RPS4X, SLC30A9, NCBP2, S100A13, RPL27A, RXYLT1, POFUT1, SNAI2, UBA3, MT1A, USO1, PFDN2, SNAPIN, TAF13, RPL32, ORMDL2, CCNI, AMFR, SSBP1, SAR1B, SAAL1, ANXA2, CTSL, FUNDC2, RPL3, ATP5MC1, BOP1, RMDN1, HYPK, EFR3A, RAC2, MRPL3, TUFM, DTD1, SNRNP40, NDUFA1, BIK, RPS24, DPM3, CDC37, DPY30, IER5, MPLKIP, LRG1, SH3BGRL, NNMT, PPP1R13L, NUDCD2, POLR2L, SEC23IP, OSTM1, PSMA1, UMPS, SUMO2, TPD52, SERPINA3, AGRN, PA2G4, RPL10A, CHMP4B, SLC39A1, STRAP, LAGE3, COX4I1, TARDBP, ACOT9, PUM1, ALDH16A1, UPF1, PSMB2, HYAL2, PPP1R15B, HPCAL1, EDEM2, SAA1, BUD23, PDLIM1, ETS2, CTSH, SPCS3, RIC8A, SRSF11, NDUFAF3, NBN, NUDT19, SSRP1, UBQLN2, IER5L, MRPS17, LAMP1, ACTR10, ITM2B, OSTF1, CBFB, CAVIN3, RPS13, GALNT2, HNRNPA2B1, GDI1, MRPL23, AGFG1, B3GNT2, FOSL1, STING1, OS9, RPS3A, AP3S1, STIP1, ITGB6, COX5B, PTDSS1, CD82, SERPINB1, COTL1, RPL10, MFGE8, UBB, GSTO2, KIF1B, ARF1, UBE2Q1, TIMM8B, HIF1A, GRAMD1A, MLEC, HPS6, NSD2, NACA, NELFCD, DAZAP2, IMP4, CBR1, RAB14, TIMCC, CSRP2, YARS1, ACADVL, RPS2, TLE5, RBIS, H2AX, NAP1L1, S100A2, PREP, SEC61A1, CTSD, PGM3, GPX1, SLC25A3, TSR3, ATP6V0B, CYB5B, EFEMP1, VPS4A, TRAPPC2L, ZPR1, NDUFB7, CAPRIN1, CDC42EP1, RNF14, PTPN1, CNBP, GATAD2A, HDAC1, DNAJA1, TIMM13, UTP3, CKS2, NAMPT, PAX3, RFC4, KDELR1, DCTN4, CORO7-PAM16, GGCX, POLE3, IFITM2, CTBP2, MRPL27, TMEM258, PRELID1, C1D, RAP1B, CLTC, SNRPG, NCOA4, NENF, CCNH, PGK1, IL32, CD164, SLC39A10, S100A10, ALDOA, NME1-NME2, NQO1, POSTN, GNAI2, RPS15A, MIX23, PDCD10, PPIF, MFSD2A, PPP1CB, RPS21, DKC1, RPL41, RNF114, USP7, HADH, RNPEP, MAPRE1, STX6, SACK1H, DCAF8, RAB5IF, MRPS24, ZNHIT1, SHC1, GRINA, EMC4, SRSF9, CAPNS1, LDHA, SLBP, LRRC59, JKAMP, HMGB1, LY6E, EIF3M, SELENON, CCT8, VAMP8, GCLM, SPCS1, CYCS, EPHA2, GADD45GIP1, GLA, LAMC2, RBX1, DNPEP, BANF1, MTX1, AP1S1, RPL4, ZBTB1, MRPL32, PLOD2, PNN, GTF3C2, TIMM17A, TRMT112, FPGS, TMEM14C, PNPT1, SRP72, PTTG1IP, RPL35A, ARF5, SLC26A2, POLR2E, IMPDH1, ZC3H12A, MRPS33, GNA15, CYP51A1, UBE2M, NUFIP2, HMGA1, ERGIC1, TKT, BNC1, UTP11, KRT81, COX7B, SLPI, ATP5F1A, ZNF395, EIF4A1, TMX2, ABRACL, EBNA1BP2, SUMO3, WDR74, RAC1, NAXE, BST2, RAB10, GAPDH, PFKFB3, NDUFS1, WDR5, EXOSC4, COX7A2, NUDT9, SYVN1, MMP14, RGS2, CDK4, ARV1, LAMTOR4, ACTB, RAD23A, CPD, BZW2, B2M, TCF25, BMAL2, EPHX1, CAB39, METAP2, FKBP10, SRA1, HMGN2, CALM3, PRDX5, SLC25A4, YAP1, DGKA, NNT, TM9SF3, OST4, PUS7, PCMT1, IFI30, CRELD2, EEF1B2, CALU, SNRPE, PERP, UAP1, MAT2A, TPT1, XPR1, COA6, ALG5, SERPINA1, CHMP2A, MRPL52, DPP9, CACYBP, CAP1, DHRS7, G3BP1, CDV3, MRPL13, PLP2, ADGRA3, MAP4, RPS5, PDS5A, PEDS1-UBE2V1, UQCRQ, FAM120A, ROCK2, SSR2, TMX1, RRM2, PTK2, CAPZB, GLRX2, CALM1, PTK7, PFKP, SRSF7, STAU1, SLC39A8, ARPC4, UBE2L3, FKBP4, ADK, PMVK, WDR82, HDGF, SF3B3, MATR3, MBTPS2, MAFB, PBDC1, NAE1, H3-3B, NDUFS8, GMPPB, MACROH2A1, BCL3, RPL13, DAG1, NDFIP2, RNH1, LMNB2, H3-3A, BZW1, PSMB7, WAC, CAMTA1, SPARC, ATG4B, COPA, MED24, SNRPB2, NDUFS6, CTTN, TOMM7, CCNB1, RPS26, RRP36, GABARAP, PI3, RPL26, SERBP1, SEMA3F, KRT6A, HSPA9, PSMB3, SMAD5, OAZ1, DBNL, AIG1, SUMF2, RPL11, LSM7, TNFRSF1A, TMEM141, PSMG1, TAGLN2, EIF3H, FARSB, SNRPD3, ARPP19, MTDH, HEXB, CALM2, EIF2S2, RPL22L1, MTX2, NSFL1C, IFT25, GNB1, FKBP8, LAPTM4B, EIF6, ACSL4, DYNLT1, BTBD10, PRKCSH, MIEN1, MAPKAP1, EIF3B, BPNT1, ABCD3, CFL1, PIP4K2C, EIF4G2, MYL12A, CD14, COPS6, MAGED1, RGS10, UQCRB, CD44, EIF5, MTMR1, SNX5, UBE2V1, CUL1, HCCS, NUP37, SF3B4, DUSP23, MRPL14, EDF1, RPS10, TCEAL4, ACIN1, ANKRD52, ATP5PO, H2AZ1, KRT18, TUBB6, MEAK7, MT1E, FIBP, MGST1, ASPH, NPTN, WDR83OS, PPM1G, RNF187, CLPTM1, DDX47, FYTTD1, IL13RA1, DIABLO, TBCA, ATP5MJ, PRDX1, HNRNPA1, IGFBP6, TIMP1, RPL24, SNRPD2, STC1, SURF1, RPL8, DHX15, IDI1, ERGIC3, ELOB, MRFAP1, CSF3, PTRH2, RNASEH1, HSPA4, DNER, POLR2H, TP53RK, CHCHD1, CPSF6, DDOST, UNC50, ARPC2, SERTAD1, SLC30A7, ENAH, CCNG1, ARAF, RPL13A, KRT8, TSKU, SNRPA, CCT5, PYM1, MAPK1IP1L, NT5E, SRPX, RCN2, FBLN1, MRPL33, SLC39A4, GNL3, COPS8, RBM42, ZDHHC5, UBE2K, COX6C, ATP6V1G1, RPL23, CDC20, RCN1, ANP32E, GPRC5A, GSTK1, SRI, SLC52A2, IMPDH2, SPTSSA, PPP4R1, P4HA1, GSDMD, PSAP, C3, CHD1L, ELOVL6, DDX3X, TAF1D, FH, HNRNPC, ERAL1, ADAM10, PTBP3, AHSA1, UBL5, PDCD6, CHSY1, TXN, RBMS1, DNAJC1, RACK1, CSDE1, EIF3L, PDXK, NUTF2, PHB1, REEP3, KRT17, RAB5C, LIMA1, SAP18, PTGS2, TRMT6, SCYL1, TBK1, ALKBH5, CERS2, KTN1, CLPP, CHCHD4, SPRYD7, MRPL18, ITPA, ECHDC1, DGUOK, PTPRF, ATP5MC3, UBAP2L, CD46, RPLP1, LMAN1, YWHAZ, H2BC5, FTSJ1, TXNDC17, RPSA, CYB5R3, DAP3, CCDC71, H2AC6, VIM, MRPL24, ANP32B, MAP3K20, GLS, PLAUR, SEC11C, SMYD5, SIPA1L2, ETHE1, IBTK, SLCO4A1, PKM, DSG2, FEN1, ANXA11, HIGD2A, TIMM23, SKP1, CNST, TUBA1C, RPL5, HTATIP2, HDAC2, HDAC3, NFKBIA, TRAPPC1, ASS1, TRAP1, RPL7, COX8A, CD47, RPS23, METTL26, ZFAND3, PSMA7, SAMD4B, HNRNPL, PFDN5, MYDGF, CTNNB1, PSMD6, FDX2, KARS1, UBXN1, MYL6, TMEM123, GZMB, DEGS1, NDUFA7, CSE1L, MYO1B, DEK, COPB2, FARSA, APMAP, SRSF3, LRRC47, NCEH1, DNAAF5, RPS25, UBA1, FAF2, PDHB, IFI27L2, KRT6B, HPRT1, GNPDA1, HSPBP1, MESD, SLC25A1, SLC9A1, ELP1, AKIP1, MBNL1, PTBP1, SERPINB5, CKS1B, SLC3A2, CAST, PPP4R3A, MORF4L2, TXNDC5, SUB1, MCCC2, PSMD13, DERA, PAM, HSPE1, NDUFB4, TSPYL1, UBE2V2, CD81, TCERG1, IPO9, BAG3, NDUFA9, LMAN2, FLOT2, PSMD9, ATP5MF-PTCD1, NIFK, TIMM50, XRCC6, RPL23A, URGCP-MRPS24, CMPK1, EIF2D, ARPC4-TTLL3, HDLBP, EIF3A, ENOPH1, PSMD10, THBD, NMI, KPNA4, NFYB, ID1, SPR, RAB18, EMP3, SNRPD1, SCAMP4, PPIB, CEBPB, TLCD3A, ECE2, RPL31, EIF4B, PPP1CA, FLNA, SERPINB4, GRHPR, RNF181, RABAC1, JUN, EEF2, PRDX4, SNCG, ARF6, USP14, KIFC3, TMED10, DNAJC10, INTS15, RPLP0, TNFAIP1, UQCR11, SNRPB, IL18, MANF, SF3B6, RNF130, CORO1C, ATP5PB, MOGS, CAPZA1, CTSZ, P4HB, ATP5MK, NEDD8, LAMA5, ATP5ME, RAD23B, PGAM5, S100A8, PSMC5, SCARB1, HSP90B1, ARPC5L, CDK2, CHP1, UBQLN1, IFITM3, MORF4L1, APEX1, GSTP1, EIF3F, PRPF19, PPP2CB, RPL18, BEX3, NDUFA5, PSMB5, ADSL, PXN, FKBP1A, ADRM1, ZNF706, MAP2K2, RPL26L1, SFR1, BCAP31, TUBGCP2, MRTO4, CST3, PYGB, ANLN, PCYOX1, TRADD, FIS1, CUL4A, PROSER2, POLR1B, CASP8, EWSR1, PHPT1, PYCR2, ANXA5, GTF2A2, NDUFA11, TMEM205, JPT1, TNFRSF10B, PSMD3, HMOX2, FSTL3, TPBG, BTF3, EFNA1, SSNA1, RB1, MFF, PAM16, FBXO28, ARL6IP4, TRAPPC6B, HNRNPH3, TOMM6, HSBP1, UBE2N, RDH11, PFDN1, H2AZ2, SPCS2, RPS19, SLCO1A2, TSNAX, ACTN1, SERPINH1, NME2, RPL36AL, BNIP3, PSMD4, EBPL, RPS27A, TRMT11, CDC123, MMADHC, AP2M1, PSMC1, TOR3A, BAG2, ETFA, MYL12B, MAP3K7, SRM, SPINT2, YKT6, BUB3, RNF145, U2AF2, NPEPPS, HNRNPA0, NGRN, CNIH1, RPS6, IKBIP, DAD1, NCSTN, FADS1, RCOR1, TMEM41A, PTTG1, NOL7, CHTOP, TMEM50A, TMED3, SRRM2, YIPF6, RPS7, PDIA4, NDUFV1, CTPS1, ATP6V0C, PPP4C, NDUFB3, UFC1, RAB8A, EEF1A1, FEM1A, DDX17, CDCA5, SEC63, UGP2, DCTN3, EIF3E, FUS, SFRP1, TMF1, NDUFA6, HNRNPR, RPL38, UBE2S, PDCD2, SLC16A3, IFRD2, SUPT4H1, WARS1, GIPC1, LGMN, KRT5, NUP98, EIF2B1, UBE2J1, SEC31A, APP, ADISSP, ATP6V1A, TMED7, RBPJ, PDCD6IP, DCTD, RPL37A, JTB, CFDP1, AP2B1, TMA7, SCAMP2, PRNP, EEF1D, COXFA4, EIF2A, SEC23A, RABGGTA, ACTR3, SON, PGRMC1, RPL19, YWHAB, MRPL9, CYC1, CNOT9, ALG3, RPL36A, PPIA, GCSH, COPE, PSMD12, TCEAL9, TRAPPC4, IGFBP7, VAMP3, LTA4H, MKNK2, APH1A, RAB27A, C19orf53, NDUFB10, XPO1, NAA10, SLC75A1, SRPRA, BNIP2, DNTTIP2, ENY2, LITAF, RPRD1A, ARF3, CLTA, PTGES3, ARHGEF1, HEATR1, FAR1, PFDN4, RPL18A, LMF2, ALG2, H2BC12, SREBF1, S100A11, PNPLA4, CFH, SRSF2, PRDX2, SUGT1, IL1A, PLAT, PPP3R1, CS, BET1, SLC35C1, NEK6, EMC1, EIF2B5, SYMPK, UBL4A, ACOT13, NMD3, EXOC7, TMOD3, SAP30BP, CNIH4, CCT3, TECR, DNAJB11, LTBR, BICD2, EID1, RAB2A, PSMD1, DYNC1I2, DDIT4, NPC2, ELOVL1, CTSA, TAF5L, PDCD5, VCP, MRPL41, LONP1, GGH, CD320, HNRNPF, ARPC5, ALDH7A1, UBAP1, CASP3, SF3B5, TNFRSF12A, SDC1, CCDC124, PPP2R1A, ANXA3, UBA52, EGLN1, SURF4, SERPINB3, RBM8A, NUDT21, AK2, TBC1D9B, SRP9, PSMD2, PPP4R2, MRPS22, DAZAP1, NUP58, ESD, NUDC, DUT, ENO1, COPZ1, AP2S1, MFN2, MAT2B, GLO1, PSMD11, EIF3K, SLC25A11, HNRNPU, CD59, TTC1, UBE2T, MICALL1, RPL17, DUSP6, UCHL3, CNN2, HUS1, RAB1A, RPL6, SLIRP, RRP15, RPLP2, ESR1, NDUFB11, UBE2I, PHAX, RCC1, DGAT2, TFRC, HSP90AA1, TOMM22, UGCG, PHLDA1, CAPG, PPP2R5C, EHD2, TMED2, PPP1R14B, KHSRP, TXNL1, NDUFV2, PHLDA2, SFPQ, LARP1, C11orf58, ATP5MC2, SLC33A1, MEF2D, SSR1, LLPH, RAN, MT1X, ACAT1, MCMBP, UBXN2A, PRRC2C, ATP5MG, MRPL37, MICOS10, TMEM165, TMCO1, SEC24A, PSMA6, GRPEL1, CNOT12, SYPL1, ZYX, TNFRSF10D, PLEKHJ1, RPL9, GFUS, SAFB, ATP1A1, TIMM9, RPS14, DCTPP1, RANBP1, RABL3, PLSCR1, NAP1L4, DDX42, PLGRKT, PSMG2, MGST2, ATP13A3, FLII, CPNE1, PRRC1, DNAJC8, PFN1, HSPH1, CXCL3, SNRNP70, GMPS, CSTF2T, MDFI, TOMM40, ATP5IF1, TMEM214, PSME2, SNX3, NDUFB9, PRDX6, RTRAF, LSM12, SERPINB6, TUBB3, VDAC1, ZNF511, RPL27, PLOD1, SEC61G, PNO1, YWHAH, PRMT1, DDX5, PSMC6, CYRIB, HYOU1, HMGN1, ATP5PF, CIAO2B, EIF2S1, PSMB6, XPOT, TRIP12, GORASP2, RBM17, RAP1GDS1, NDUFS5, PPID, PSME1, STOML2, FKBP9, SLC25A5, ST13, SYNCRIP, NOP10, EIF2S3, SEC13, MRPS34, CUL2, SLC35F2, PDPN, IWS1, GDI2, ITGB1, LARP4B, FMNL2, SEC24C, VTA1, PSMB10, SBNO2, OCIAD1, AP1B1, RAB1B, CALD1, MRPL36, RPL37, TMEM59, TM9SF2, PPP6C, OSTC, BCAR1, RPS10-NUDT3, FAU, PPAN, ESRP2, SH3GL1, CMIP, RPL12, PRKACA, RNF4, ALDH9A1, GLRX3, DNAJB1, DNAJB2, LAMTOR2, GUF1, UCHL5, GFER, TUBA4A, IER3IP1, TALDO1, RPL36, COX5A, YTHDF1, CKAP4, TPM1, MRPS10, PAIP2, MPHOSPH6, SEC61B, RABGGTB, COPS3, POLR3G, GUSB, NDRG1, EIF4A3, POLR3C, GM2A, ARL6IP1, STK24, F3, MTPN, ATP5MF, TBL2, CCDC107, TP53I3, RPL29, ANAPC5, RPL35, GMNN, MTHFD2, TYW2, GPAA1, RBM3, KIAA2013, IARS2, S100A6, NAV1, EHD4, PDIA6, PTMA, NDUFC2-KCTD14, FSCN1, SDF4, FSTL1, PRCC, LUC7L2, MDH1, NICOL1, RPL22, EFHD2, GSTO1, MT2A, TUBB4B, SRSF5, C19orf33, WWC1, SPPL2A, TEX2, NT5DC2, AFG3L2, VAPA, MPC2, DYNLRB1, WDR26, KDELR2, TSR1, SETD3, SFN, G3BP2, AP3D1, BCKDK, SACK1A, ZNF207, EEF1G, RPN2, SERF2, RHOA, ATOX1, FAT1, SH2D2A, BAZ1B, TOR1AIP2, KRT86, LOXL2, ATP1B1, EPRS1, CIB1, PGP, PEBP1, U2AF1, IPO5, NRDC, ARFIP2, ANKLE2, HSF1, PPME1, S100A14, IPO7, RAP1A, SEH1L, CAND1, USP22, PPAT, STUB1, GRN, KLF5, BHLHE40, MAP7D1, PPA2, PKP3, SLC16A1, GNG5, PRKAG1, TRAPPC3, TK1, ATP2C1, PRCP, RAB38, ESYT1, RRS1, BRK1, RPIA, STAT3, VSNL1, CHID1, TINF2, NDUFA2, YWHAE, RBBP4, NDUFB1, APLP2, MOB1A, SRSF6, POMP, S100A9, PSMD14, PDAP1, PMF1, PPP1R7, ANAPC11, PAK1IP1, SAA2-SAA4, ATP6V1F, NDUFA13, HM13, EIF4G1, YBX1, WDR36, HSPD1, NUCKS1, AGPAT5, IMP3, ABCC1, NASP, ATP6V1C1, ANP32A, DHCR24, SAE1, PPP2CA, MIDN, ATP1B3, YME1L1, PRDX3, PMF1-BGLAP, SRPRB, TRA2B, KNSTRN, MAD2L2, LPCAT3, COPS9, EPGN, KIF20A, TM9SF4, UBA2, SARNP, CANX, NAA20, ARHGDIA, AACS, FKBP5, NDUFA3, TNS4, RPS15, PAICS, RPS11, STK17A, ATP5F1D, DNPH1, MZT2B, PUF60, WDR43, ITGB4, VEGFA, M6PR, AP1G2, TDRP, GNB2, CBX3, DSTN, ATP5F1E, HLA-A, SLC25A24, RNF126, JAGN1, YIPF3, PPIC, PCBP2, ANPEP, PSMA2, CD63, PRPF8, PCNA, SRP19, BPNT2, EIF4E, UXT, UQCRFS1, SHISA5, TRIM28, SIL1, ARPC3, NARS1, CARHSP1, LGALS3BP, GOLGA5, EGLN3, NDUFAB1, RPS29, CCT4, CSRP1, CHCHD3, AFF4, TMED1, CCT6A, HNRNPUL1, ATP5PD, IARS1, PITPNA, HNRNPD, POLD2, LEO1, UBLCP1, FGFBP1, CHMP1A, FAM174C, UROD, RPS9, RAB13, CAV2, TOMM5, PALM2AKAP2, ADAM15, POLE4, DCAF13, DDX39A, YRDC, MRPL42, SELENOT, POLR2B, ERP44, SF1, DIAPH1, CISD1, CCDC25, SDF2, TRIP6, PDLIM7, TMEM167A, TXNL4A, AAMP, ADIPOR1, UBE2C, AK4, IER2, HACD1, RAB7A, TPM2, TMEM9, SMYD2, CNOT11, ERO1A, NDUFB2, TMSB4X, ZMPSTE24, NOP16, CAPN2, FXYD5, GAS6, SERINC2, VPS25, CSNK1D, COX6A1, RPS27L, TWF1, TSEN34, STT3A, IL1B, HYI

Column: NIHMS1518957-supplement-3.xls-Reg_genes_anota2seq-Unnamed_3
Caption: enriched for genes involved in cytokine activity, inflammation, and angiogenesis (Figures 2B and 2C; **Table S2**)
Genes (34): MRPL17, NECTIN1, THBD, EIF4EBP2, RAB3D, LRPAP1, SS18L2, TMEM243, NDUFB3, CCNI, RPS12, TMEM115, GEMIN6, RPS20, SSR2, SNRPG, TMEM54, RPS27, SFRP1, FXN, RAB4A, PDCL3, MYDGF, EMP2, SUMO2, CCNG1, TMED7-TICAM2, MAPKAP1, TPT1, PROCR, PRSS21, RPL41, ZNRD2, SCAMP4

Column: NIHMS1518957-supplement-3.xls-Reg_genes_anota2seq-Unnamed_6
Caption: enriched for genes involved in cytokine activity, inflammation, and angiogenesis (Figures 2B and 2C; **Table S2**)
Genes (309): SCG5, TAGLN, RNF144B, CARS1, LIN37, EIF5, CLIC4, SUSD6, KDM7A, PER1, SRSF7, TIPARP, NEDD4L, ACSL1, CCDC174, DCTN4, ARL5B, CRELD2, PVR, PTX3, TMEM50B, ETV5, IRF2BP2, LDHAL6A, FOSL2, JAG1, WBP4, NFKB1, SLC30A1, BIRC2, ATF3, KRT6B, PHLDA1, IL33R, KLF10, CCNA1, TUBE1, FHL2, PRIMPOL, CBX4, H2AC6, CSRNP2, TNFAIP6, MANF, SLFN5, PELI1, CPNE8, TNC, EPHA2, LCP1, ATF4, THBD, PSAT1, CSRNP1, SLC1A5, PXK, ACSL4, PLAT, NRBF2, AMIGO2, HRH1, INHBA, NPC1, NUPR1, SH2D2A, SLC46A3, SERPINE2, IL20, AVPI1, RND3, GLS, SACK1B, CHIC2, TRIB3, DYNC1H1, GBP1, LIF, ALDH1L2, NCOA7, PRSS8, HSPA13, PSIP1, TES, CHI3L2, H1-10, CCDC59, SOCS3, RNF19A, DLL1, XBP1, CCN1, DDIT4, PDE4D, GDF15, SHMT2, IFRD1, TSLP, BHLHE40, LAMB1, GRPEL2, PSPH, KRT16, RP9, PHGDH, BIRC3, PTGS2, MRGPRX3, ENKUR, LIPG, FTH1, TJAP1, TUFT1, OLAH, KRCC1, CYP1B1, EPRS1, DUSP14, UPP1, FN1, USP53, EIF4EBP1, TSC22D3, SNAI2, GCH1, IER2, HBEGF, TAF1D, CCNB1IP1, H1-0, SLC3A2, EIF2S2, CD274, IL1B, SAT1, CASP4, ITGA2, SQSTM1, ARHGEF2, CCL2, NFKB2, MXD1, PHLDB2, OSER1, TNFRSF21, BACH1, CCN2, WDR33, CHAC1, H2AC25, ASNS, ITPKC, PIK3R1, RDX, H1-2, BCL2A1, JUNB, PPP1R15A, GPCPD1, IFNGR1, TSC22D1, ZBTB38, DAPK3, PPP1R15B, PLRG1, LMO4, JDP2, PTER, GOSR1, PUM3, MTHFD2, PNRC2, AZIN1, AJUBA, TTC32, ARRDC3, OGT, BTG3, SLC6A9, PSTPIP2, SDF2L1, ETS1, TARS1, PPARD, DUSP1, ESM1, KRT34, CHD2, KLF6, AHR, FGF2, SGK1, KHDC4, OTUD1, DUSP5, ITPRIP, RSL24D1, TMEM156, SLC38A2, SERPINB8, NIT1, ZNF644, GPX8, ITGA5, KLF5, PCK2, ARL4A, AKAP12, DNAJB9, GADD45A, SESN2, IRF7, STC2, MMP3, IRX4, NFE2L2, DDIT3, CITED4, INTS6, TGM1, PMAIP1, SLC39A14, PPIL4, DDX59, SMOX, SLC7A11, TXNRD1, TNFAIP3, RUNX1, FBXL5, RSRC2, SERTAD1, APOL6, GOT1, SFR1, FST, CLMP, RELB, IFFO2, RCAN1, MBNL2, S100P, GNG11, IFI16, SERPINB2, FERMT2, TBX3, RGS2, WARS1, KRT75, EREG, FLNB, FRMD6, TM4SF19, ICAM1, MIDN, STX1A, CXCL2, BCL10, IL6, WSB1, IVNS1ABP, ATF5, TRIB1, PLEKHF2, FRA10AC1, RIT1, POLR2M, IL24, GADD45B, MFAP1, TNIP3, ABL2, KYAT3, EIF4A2, PYROXD1, PCTP, SAMSN1, FOXN2, PIM1, IL1A, GTPBP2, PNRC1, ALDH1A3, NFIL3, PDCD1LG2, GTPBP10, LRG1, HERPUD1, PRDM1, CHTF8, H2BC12, SLC7A1, NARS1, CCDC71L, ERRFI1, EGR1, SLC38A1, CXCL8, TP63, ADAMTS4, TGIF1, LURAP1L, RIOK3, NR3C1, LAMB3, RYBP, SAA4, STK38L, DRAM1

Column: NIHMS1518957-supplement-3.xls-Reg_genes_anota2seq-Unnamed_9
Caption: enriched for genes involved in cytokine activity, inflammation, and angiogenesis (Figures 2B and 2C; **Table S2**)
Genes (191): DYNLL2, COX6B1, PIGF, DKK1, ZDHHC12, EMC6, CCNI, NCS1, EGLN3, RPS28, TIMM8A, CANT1, THBD, MRPL34, TCF3, TMEM115, TMEM54, PPIF, EIF4EBP2, CHPT1, LPCAT1, CCL2, SFRP1, MLEC, EMP2, BAG2, HYAL2, FXN, CLEC2B, TMEM109, RPL41, JTB, RPS26, SERPINH1, BNIP3L, PCNA, UBIAD1, EI24, LRRC8A, IMP3, PSMB10, RPS12, ANKRD37, SSR2, MICOS10-NBL1, TMED7-TICAM2, LMNB1, NECTIN1, POLR3G, TOMM6, BPNT2, NET1, YAE1, POMGNT1, COA4, NAT14, ZNRD2, SLC20A1, SF3B5, CD320, TPT1, OAF, RPS20, CDC26, RAB3D, PDCL3, KRT86, LSM3, TMEM243, CDK2AP1, RNF187, TOR3A, UHMK1, SNRPG, GINS2, BNIP3, ANGPTL4, TMEM138, NETO2, ORMDL3, NCLN, SPR, LAGE3, TMEM97, LY6K, BOD1, CNOT7, PUDP, FAM174C, VTI1B, TNFRSF10D, GTF2A2, IVNS1ABP, RPS27, AAMDC, IL1R1, ST3GAL4, NSDHL, SOCS3, TSKU, ARPC4, TIMM22, ITGB1BP1, TUSC2, MTFP1, CCND1, GAS1, RAP2A, TUBB4B, HSD17B7, HSPA8, PGAM5, MTURN, EFNA4, B4GALT5, NT5DC2, SCAMP4, NEDD8, TUBB3, PPP1R3B, ARLN, RRS1, RAB4A, SDC1, PTRH2, RTL8C, CYB561A3, SDF2L1, LDOC1, MAPKAP1, DNAJB5, POLR2L, SPINDOC, NBL1, MRPS26, POP7, C12orf75, HPCAL1, SUMO3, AK4, PHF19, DNAJC19, MYDGF, CDCA4, NR2F6, NEDD8-MDP1, FABP5, WSB1, UQCC6, SUMO2, TXNDC5, MED11, ZNF395, GEMIN6, SLC66A2, SS18L2, TMEM183A, CCDC107, DR1, TLCD3A, PTMS, PPP2R2C, PAGR1, TCEAL8, NDUFB3, EXOSC4, CDIPT, LRPAP1, MRPL17, MRPL36, SFN, DNAJC25-GNG10, M6PR, PROCR, RPUSD1, CHP1, EID1, TMSB10, PRSS21, SLC16A3, MANF, H2AX, CAMTA1, TMEM165, SLC44A1, DNAJB1, CHORDC1, EFNA1, CCNG1, CCDC85B, ADM

Column: NIHMS1518957-supplement-3.xls-K-means_Clustering_Genes-Gene_cluster_1
Caption: enriched for genes involved in cytokine activity, inflammation, and angiogenesis (Figures 2B and 2C; **Table S2**)
Genes (374): RAB31, SH3BP2, NEK6, CPD, GCHFR, CARHSP1, SAA2, IFI16, CARD6, CXADR, S100A11, RBMS1, ADAM19, SERPINE1, UGCG, GRN, PLOD2, DNAJB5, PLD2, SPRED1, KLHL21, DGAT2, INSIG2, LDHAL6A, CHPF2, PDE8A, SH3KBP1, PROCR, SLC39A8, MYD88, TNFSF13, NCEH1, SEMA4B, NREP, FERMT1, OAS3, GRAMD1B, DNAJC25-GNG10, FBN2, BNIP3L, SPHK1, RCAN1, ANTXR2, ACVR1B, ITGA5, DUSP6, CCDC107, SEC61A1, UBQLN2, ATP6V0B, TM4SF19, UBE2Q2, LCE3D, PLAU, GSDMD, GZMB, STRIP2, TMEM54, CRP, BNIP3, EGLN3, ARLN, ANGPTL4, DCN, DHRS7, HLA-C, GYS1, OAS1, EGLN1, ADAMTSL4, GALNT2, SP100, NIPAL4, PDIA4, DUSP22, F5, MYL9, EVI2A, WBP1L, PLAUR, SLC66A2, BCR, IFI6, TIMP1, PLGRKT, C1S, S100A12, LTB4R2, PNP, LRG1, P4HA2, PICALM, CHST15, ETS2, CD59, PKIB, TM4SF1, THBD, ACKR3, CTSL, RHOB, CD63, TGFBR2, SRPX, LCP1, TMEM132A, PPP1R3B, SLC44A1, NAV1, RAB13, MXD1, DNER, OXR1, SEL1L3, IFITM2, LOXL2, KIR2DL5B, IL1R1, SNAI1, CDCP1, RAB22A, SERPINE2, SH2D2A, IFITM3, STING1, NDRG1, C11orf91, ARRDC3, LPCAT1, FOS, RGS2, IFI27, SGK1, CTSB, PLIN3, GMDS, BLOC1S6, ELK3, CDH3, MFF, SIPA1L2, PDZK1IP1, IL1RAP, CST3, SERPINB4, MOB3B, USP43, EVA1A, ITGA2, DUSP3, MMP14, SAA1, ISG20, SERPINA3, FAM89A, MSRB1, BZW1, PLSCR1, GABARAPL1, ISG15, CHST2, MDFI, SOCS1, TGFA, IL13RA2, HMOX1, CHSY1, ADAMTS4, FCRLB, RNF145, YPEL5, KLF9, IMP3, HSP90B1, SEMA4C, LIMS1, GPR68, ZNF655, KRT6B, TNFSF12-TNFSF13, METTL9, MCC, MT1F, RASD1, A4GALT, PROS1, FAM110C, MAFB, EPAS1, GSDMC, MLKL, BTD, GAS1, ENKUR, ALKBH5, ST3GAL1, C1R, TSKU, CHI3L1, CLCA2, DENND2B, RAB24, BCL3, ATP1A1, SLCO4A1, BMAL2, GRAMD1A, IL1R2, MAP4K4, SBNO2, TC2N, ERO1A, CMIP, CLEC2B, MAFK, UGP2, SLC2A1, LRP10, SPTLC3, SDCBP2, HLA-B, NUCB2, LHFPL2, KRT5, KDM7A, STEAP1, CYBC1, KIR2DL5A, CDC42BPA, PLPP3, MTURN, RIN2, POSTN, KHDRBS3, ITM2C, IL33, PI3, ADM, RRBP1, LTBP1, IGF1R, LGALS3BP, RGS16, CDK5RAP2, ZNF395, HRCT1, LOX, VEGFC, SLC2A9, GNG10, SRGN, PPP2R2C, FGL1, TNFRSF21, SNX10, CITED2, ITGB6, S100A9, CFH, TNFRSF6B, VAMP4, BATF3, JUN, MSN, IFITM1, PGK1, CDC42EP4, IL13RA1, TMSB4X, SDC1, PPP4R1, FAP, CD68, TSPAN13, NPEPPS, SHISA5, CCNG2, KRT75, VGLL4, ATP13A3, SMIM3, TNC, ZC3H12A, COL17A1, IFI44, RRAGC, BIK, IGFBP4, CD276, ANKRD37, CALR, QSOX1, TNFRSF10D, PML, CA12, TGM2, BHLHE40, CFI, PTPRF, BCAP29, GK, GFPT2, PDK1, CD44, LYPD3, KRT6A, LCE3E, TUSC1, MT2A, RAB27A, CEMIP2, IL33R, ZFP36, IL4R, UBALD2, SNX33, STEAP2, TMEM41B, BCAR1, MSLN, SPINK6, WDR45, IL24, NT5E, MVP, GJB2, CIB1, MAPK14, MT1A, SLC39A1, ERGIC1, NIBAN2, MPZL2, ANXA1, PLXNA1, FLRT3, RDH10, SOCS3, LGMN, SERPINA1, TUBB3, GNA15, VSNL1, SPSB1, HSD17B2, B3GAT3, STC1, EHD4, COXFA4L3, SPTSSA, SAA2-SAA4, MAPKAP1, C14orf119, ENTPD3, ATP6AP2, INSIG1, HIF1A, TMPRSS4, SERPINB3, ACER3, KCNJ15, AGFG1, FCAR, STMN3, PRDM1, SLC16A3, KCTD11, BAMBI, PFKFB3, ABTB3, NECTIN1, S100A3, AK4, PXN

Column: NIHMS1518957-supplement-3.xls-K-means_Clustering_Genes-Gene_cluster_2
Caption: enriched for genes involved in cytokine activity, inflammation, and angiogenesis (Figures 2B and 2C; **Table S2**)
Genes (197): IRF7, IFIT3, IL20, TNFRSF10B, SLC12A4, DDX59, MIDN, IL32, GLRX, ELF3, LAMB3, SLC46A3, TNFAIP3, YPEL3, RYBP, CXCL8, DTX3L, NRDC, GCH1, CD274, IRF2, NEDD4L, CD55, IER2, CEBPD, ABL2, TMEM87A, TNFAIP6, JUNB, IKBIP, MT1B, STAT3, PHF11, DLL1, SACK1B, OLR1, PNRC1, SAT1, NNMT, SFR1, NRIP1, LAMB1, SGPP2, CSF3, LEMD1, TSLP, DNAJB9, S100P, FOSL2, SLC39A14, WSB1, HSBP1L1, PGM2, CLIC4, RIGI, VAPA, NDFIP2, KHDC4, KYNU, KLF10, ETS1, SLC38A2, CHIC2, PPARD, IFT43, SERTAD1, CCL2, MRGPRX3, APOL6, SLC7A2, SAFB, ARL4A, CCDC32, CLK1, CREM, PNPLA8, ACSL1, RUNX1, IRX2, BIRC2, GLS, FHL2, PTPN12, CPNE8, ARL4D, TNIP3, STOM, SLC30A7, CALCOCO2, FN1, HSCB, JAG1, PELI1, PTGS2, ACSL4, IRF2BPL, SPX, ESM1, LIMA1, DCUN1D3, NPC1, NFKBIZ, SAMSN1, GADD45B, CEBPB, SP110, LDLR, IRAK2, IFNGR1, EPHA2, UAP1, SOD2, IL6ST, C9orf72, PISD, TRIM25, ANXA3, CYP27B1, ICAM1, NINJ1, CCL20, ITPKC, ACSL3, CSRNP1, CHMP4C, CASP4, CDKN1A, CCDC71L, PVR, PRSS8, WASL, IRF1, TMEM165, IL6, BCL6, TNFAIP8, HRH1, DAPK3, TRIB1, USP53, GRB7, OTUD1, ITPRIP, SAA4, TRMT6, BACH1, TFAP2C, NABP1, SPRY4, EFNA1, AKAP12, DUSP1, MMP3, SERINC1, BCL2A1, PCED1A, MCL1, BIRC3, CXCL2, ETV6, KDSR, HSD17B7, ELL2, CHI3L2, SLFN5, IER5, NFIL3, PPIL4, DRAM1, PDCD1LG2, ITGAV, LGALS8, NIT1, PLAT, PDE4D, CHTF8, OLAH, SREK1IP1, WWOX, TGIF1, TMEM156, NFKBIA, C1RL, SUSD6, LRRC8C, TMEM70, AFF1, LIPG, CD46, CITED4, NRG1, SDR16C5, EVI2B, IRF9, MBNL2, CXCL3, MYO1B
